Paper: PMC5321471
Gene lists read by software from the paper's tables and supplementary files (Rummagene). Names were converted to human gene symbols, whatever the organism studied; row order is not kept.

Column: pcbi.1005347.s006.xlsx-T2_cluster_defs_and_scores-gene; pcbi.1005347.s006.xlsx-T3_clusters_and_tumor_type-gene
Caption: combined mutation calls from 23 cancers (pan-cancer data set is described in T1 in **S1 Tables**)  All Supplemental Tables.This document includes all the supplemental tables referenced in the manuscript as separate excel tabs. Detailed descriptions of these tables can be found in S1 Table Descriptions document. The tables are also downloadable as individual TSV’s from the M2C website, http://m2c.systemsbiology.net/.(XLSX)  Click here for additional data file
Genes (386): AARS2, ABTB1, ABTB3, ACTL6B, ACVR1B, ADGRE1, ADGRG7, ADNP, AHCY, AHCYL1, AHNAK2, AJUBA, AKT2, ALB, ALPK2, AMDHD1, ANGPT4, ANKRD12, APC, APOB, APP, AQP12A, ARAP3, ARHGAP18, ARHGAP35, ARID1A, ARID5B, ASB5, ASXL1, ASXL2, ATAD5, ATM, ATXN1, AVL9, AXIN1, B4GALT2, BAP1, BMP2K, BRAF, BRDT, BTNL8, CAB39L, CABYR, CACNG3, CASP8, CASZ1, CBFB, CCDC102A, CCDC150, CCDC183, CCDC82, CCKAR, CCND1, CD209, CDC27, CDC42EP1, CDH1, CDHR5, CDK12, CDK17, CDKN1A, CDKN2A, CHD4, CHD8, CHEK2, CIC, CLDN23, CLIC6, CNTNAP1, CPS1, CR1, CRACD, CRAT, CREBBP, CSDE1, CTBP2, CTCF, CTNNB1, CTNND1, CYP11B1, CYP4F3, DDX5, DHX57, DIAPH3, DLC1, DLG1, DMKN, DNAH12, DNER, DNMT1, DNMT3A, DRC5, DSPP, DYM, ECM1, EDC4, EGFR, EIF4A2, ELF3, ELOA, EME2, EP300, EPAS1, EPHA2, EPS8L3, ERBB2, ERBB3, ERCC2, ERCC3, ERCC6L2, EZH2, FADS2, FAT1, FAT2, FBXW7, FCN1, FGFR2, FGFR3, FLT3, FN1, FOXA1, FOXP2, FRMPD2, FUBP1, GABBR1, GAS2L2, GATA3, GFAP, GIGYF2, GNPTAB, GPRIN2, GRB7, GUSB, HHIPL1, HIBCH, HLA-A, HLA-B, HLA-C, HNF1A, HNRNPM, HRAS, HRNR, IBTK, IDH1, IDH2, IDUA, IL6ST, ING1, INPP4B, INTS7, IRF2, IRS1, IRX3, IRX4, ITGAL, JAKMIP2, KDR, KEAP1, KIF19, KIF20B, KIT, KLF5, KLHL1, KLHL27, KLHL5, KLHL8, KMT2A, KMT2C, KNDC1, L1TD1, LACTB, LARP4B, LMTK1, LRIG1, LZTR1, MAP1S, MAP2K4, MAP3K1, MAP3K7, MAP7, MARK3, MCTP1, MED1, MED15, MED23, MEN1, MEPCE, MET, MGA, MINDY2, MKI67, MLLT10, MRTFA, MSH4, MSH6, MTOR, MUC17, MUC5B, MUC6, MYB, MYH10, MYH9, NAPSA, NCOR1, NF1, NF2, NFAT5, NFE2L2, NFIL3, NKX3-1, NOM1, NOTCH1, NOTCH2, NPTX1, NRAS, NSD1, NSD3, NUP93, OBSCN, OR2L8, OTOF, PABPC1, PANK2, PARG, PBRM1, PCDHA2, PCDHA3, PCDHGA7, PCDHGA9, PCDHGB1, PCDHGB5, PCK1, PCNX2, PDGFRA, PDILT, PDZD7, PER3, PGM5, PHF14, PIK3CA, PIK3R1, PLAU, PLCG1, PLEC, POLE, POLR1F, POM121, PPARGC1B, PPIG, PPM1D, PPP2R1A, PRAG1, PRMT2IP, PSIP1, PSMD3, PTCH1, PTEN, PTPRF, RAB3GAP1, RAD21, RAE1, RASA1, RASGRF2, RASIP1, RB1, RBBP6, RBM26, RET, RHOA, RINL, RIPOR2, RNF31, ROBO3, RPTN, RREB1, RUNX1, RXRA, SALL1, SBNO1, SDC1, SEMA3C, SEMA5B, SEMG1, SETD2, SEZ6L2, SF3B1, SGK1, SHOX2, SIN3A, SLC1A3, SLC26A3, SLC26A8, SLC28A1, SLC39A5, SLC4A3, SLITRK5, SMAD2, SMAD4, SMARCA4, SMC3, SMG7, SNED1, SORBS2, SOS1, SPAG9, SPEN, SPIRE2, SPOP, ST6GALNAC5, STK11, SUZ12, SV2A, SYNGAP1, SYT15, TAF5, TAOK2, TAP1, TBL1XR1, TBX3, TCF12, TCF7L2, TCP11L2, TDG, TEKTL1, TET2, TEX2, TGFBR2, TGS1, THBS1, THBS4, TIGD4, TMC4, TMEM175, TMPRSS6, TNRC18, TNRC6B, TOX4, TP53, TP53BP1, TPO, TPP2, TRERF1, TRIM9, TRIOBP, TSC1, TSC2, TSC22D2, TXNIP, U2AF1, UGP2, UNC5A, UNC5D, USP28, USP42, VARS1, VAV3, VEPH1, VHL, ZBTB20, ZBTB7B, ZBTB7C, ZFHX3, ZFP36L1, ZFPM1, ZHX2, ZMIZ1, ZMYM2, ZMYM5, ZNF263, ZNF334, ZNF337, ZNF362, ZNF385B, ZNF471, ZNF485, ZNF517, ZNF598, ZNF606, ZNF628, ZNF644, ZNF687, ZNF709, ZNF721, ZNF750, ZNF814, ZRANB3

Column: pcbi.1005347.s006.xlsx-T5_cancer_cluster_enrichment-Gene
Genes (373): AARS2, ABTB1, ABTB3, ACTL6B, ACVR1B, ADGRE1, ADGRG7, ADNP, AHCY, AHCYL1, AHNAK2, AJUBA, ALB, ALPK2, AMDHD1, ANGPT4, ANKRD12, APC, APOB, APP, AQP12A, ARAP3, ARHGAP18, ARHGAP35, ARID1A, ARID5B, ASB5, ASXL1, ASXL2, ATAD5, ATM, ATXN1, AVL9, AXIN1, B4GALT2, BAP1, BMP2K, BRAF, BRDT, BTNL8, CAB39L, CABYR, CACNG3, CASP8, CASZ1, CBFB, CCDC102A, CCDC150, CCDC183, CCDC82, CCKAR, CCND1, CD209, CDC27, CDC42EP1, CDH1, CDHR5, CDK17, CDKN1A, CDKN2A, CHD4, CHD8, CHEK2, CIC, CLDN23, CLIC6, CNTNAP1, CPS1, CR1, CRACD, CRAT, CREBBP, CSDE1, CTBP2, CTCF, CTNNB1, CTNND1, CYP11B1, CYP4F3, DDX5, DHX57, DIAPH3, DLC1, DMKN, DNAH12, DNER, DNMT1, DNMT3A, DRC5, DSPP, DYM, ECM1, EDC4, EGFR, EIF4A2, ELF3, EP300, EPAS1, EPHA2, EPS8L3, ERBB2, ERBB3, ERCC2, ERCC3, ERCC6L2, EZH2, FADS2, FAT1, FAT2, FBXW7, FCN1, FGFR2, FGFR3, FLT3, FN1, FOXA1, FOXP2, FRMPD2, FUBP1, GABBR1, GAS2L2, GATA3, GFAP, GIGYF2, GNPTAB, GPRIN2, GRB7, GUSB, HHIPL1, HIBCH, HLA-A, HLA-B, HLA-C, HNF1A, HNRNPM, HRAS, HRNR, IBTK, IDH1, IDH2, IDUA, IL6ST, ING1, INPP4B, INTS7, IRF2, IRS1, IRX3, IRX4, ITGAL, JAKMIP2, KDR, KEAP1, KIF19, KIF20B, KIT, KLF5, KLHL1, KLHL5, KLHL8, KMT2A, KMT2C, KNDC1, L1TD1, LACTB, LARP4B, LMTK1, LRIG1, LZTR1, MAP1S, MAP2K4, MAP3K1, MAP3K7, MAP7, MARK3, MCTP1, MED1, MED15, MED23, MEN1, MEPCE, MET, MGA, MINDY2, MKI67, MLLT10, MRTFA, MSH4, MSH6, MTOR, MUC17, MUC5B, MUC6, MYB, MYH10, MYH9, NAPSA, NCOR1, NF1, NF2, NFAT5, NFE2L2, NFIL3, NKX3-1, NOM1, NOTCH1, NOTCH2, NPTX1, NRAS, NSD1, NSD3, NUP93, OBSCN, OR2L8, OTOF, PABPC1, PANK2, PARG, PBRM1, PCDHA2, PCDHA3, PCDHGA7, PCDHGA9, PCDHGB1, PCDHGB5, PCK1, PCNX2, PDGFRA, PDILT, PDZD7, PER3, PGM5, PHF14, PIK3CA, PIK3R1, PLAU, PLCG1, PLEC, POLE, POM121, PPARGC1B, PPIG, PPM1D, PPP2R1A, PRAG1, PSIP1, PSMD3, PTCH1, PTEN, PTPRF, RAB3GAP1, RAD21, RAE1, RASA1, RASGRF2, RASIP1, RB1, RBBP6, RBM26, RET, RHOA, RINL, RIPOR2, RNF31, ROBO3, RPTN, RREB1, RUNX1, RXRA, SALL1, SBNO1, SEMA5B, SEMG1, SETD2, SEZ6L2, SF3B1, SGK1, SHOX2, SIN3A, SLC1A3, SLC26A3, SLC26A8, SLC28A1, SLC39A5, SLC4A3, SLITRK5, SMAD2, SMAD4, SMARCA4, SMC3, SMG7, SNED1, SORBS2, SOS1, SPAG9, SPEN, SPIRE2, SPOP, ST6GALNAC5, STK11, SUZ12, SV2A, SYNGAP1, SYT15, TAF5, TAOK2, TAP1, TBL1XR1, TBX3, TCF12, TCF7L2, TCP11L2, TDG, TEKTL1, TET2, TEX2, TGFBR2, TGS1, THBS1, THBS4, TIGD4, TMC4, TMEM175, TNRC18, TNRC6B, TOX4, TP53, TP53BP1, TPO, TPP2, TRERF1, TRIM9, TRIOBP, TSC1, TSC2, TSC22D2, TXNIP, U2AF1, UGP2, UNC5A, UNC5D, USP28, USP42, VAV3, VEPH1, VHL, ZBTB20, ZBTB7B, ZBTB7C, ZFHX3, ZFP36L1, ZFPM1, ZHX2, ZMIZ1, ZMYM2, ZMYM5, ZNF263, ZNF334, ZNF337, ZNF385B, ZNF471, ZNF485, ZNF517, ZNF598, ZNF606, ZNF628, ZNF644, ZNF687, ZNF709, ZNF721, ZNF750, ZNF814, ZRANB3

Column: pcbi.1005347.s006.xlsx-T6A_m2c_global_gexp-gene
Genes (118): ADGRE1, ADGRG7, AHNAK2, AJUBA, ALPK2, APC, ARID1A, ATM, BAP1, BRAF, CAB39L, CBFB, CCDC6, CCKAR, CDC27, CDH1, CDKN2A, CHD4, CIC, CREBBP, CSDE1, CTCF, CTNNB1, CYP11B1, DIAPH3, DNAH12, DYM, ECM1, EGFR, EP300, ERBB2, ERBB3, ERCC6L2, FAT1, FBXW7, FGFR3, FLT3, FUBP1, GABBR1, GATA3, GIGYF2, GNPTAB, GPRIN2, HLA-A, IDH1, INPP4B, ITGAL, JAKMIP2, KIF20B, KIT, KMT2C, KRAS, L1TD1, MAP3K1, MARK3, MED15, MEN1, MKI67, MRTFA, MSH6, MUC5B, MYH10, MYH9, NFIL3, NOTCH1, NSD1, PARG, PBRM1, PCDHA3, PCDHGB1, PCNX2, PDGFRA, PGM5, PHF14, PIK3CA, PIK3R1, PLCG1, POLE, PPIG, PPP2R1A, PSMC4, PTEN, PTPRF, RAB3GAP1, RASGRF2, RASIP1, RB1, ROBO3, RUNX1, SBNO1, SEMA3C, SEMA5B, SETD2, SF3B1, SHOX2, SKI, SLC26A3, SLC4A3, ST6GALNAC5, STK11, SV2A, SYNGAP1, TEKTL1, TGFBR2, TIGD4, TP53, TPO, TPP2, TSC1, TSC2, VARS1, VHL, ZBTB20, ZFHX3, ZNF334, ZNF471, ZNF628, ZNF721

Column: pcbi.1005347.s006.xlsx-T6B_oncodriveclust_global_gexp-gene
Genes (27): ARID1A, BAP1, BRAF, CDH1, CIC, CTNNB1, EGFR, EP300, FBXW7, FGFR3, GATA3, IDH1, KRAS, NOTCH1, PGM5, PIK3CA, PIK3R1, PLEC, POLE, PPP2R1A, PTEN, SF3B1, SKI, TP53, VHL, ZBTB20, ZNF628

Column: pcbi.1005347.s006.xlsx-T6C_pfam_global_gexp-gene
Genes (64): ADGRE1, ADGRG7, AJUBA, APC, ARID1A, BAP1, BRAF, CAB39L, CBFB, CCDC6, CDH1, CIC, CPS1, CYP11B1, DIAPH3, DLC1, DNAH12, DYM, ECM1, EGFR, ERBB2, ERCC2, ERCC6L2, FBXW7, FGFR2, GATA3, HLA-A, IDH1, IRF2, ITGAL, KIT, KRAS, MAP3K1, MED15, MED23, MEN1, MET, MSH6, MYH10, MYH9, NOTCH1, PDGFRA, PDILT, PGM5, PIK3CA, POLE, PPP2R1A, PTEN, RASGRF2, RB1, RUNX1, RXRA, SBNO1, SEMA3C, SEMA5B, SHOX2, TBX3, TEKTL1, TGFBR2, TP53, TSC1, TSC2, VARS1, VHL

Column: pcbi.1005347.s006.xlsx-T6D_muts_no_clusts_global_gexp-gene
Genes (25): ADGRG7, ARID1A, BAP1, CDH1, CTNNB1, FBXW7, FGFR3, GATA3, KMT2C, MAP3K1, MYH10, NOTCH1, NSD1, PBRM1, PIK3CA, PIK3R1, POLE, PPP2R1A, PTEN, PTPRF, SETD2, TIGD4, TP53, ZFHX3, ZNF721

Column: pcbi.1005347.s006.xlsx-T7A_m2c_pathway_gexp-gene
Genes (221): ABTB3, ACTL6B, ACVR1B, ADGRE1, ADGRG7, ADNP, AHCYL1, AHNAK2, AJUBA, AKT2, ALB, ALPK2, AMDHD1, APC, APP, ARID1A, ASB10, ASB5, ASXL2, ATM, ATXN1, AVL9, BAP1, BRAF, BTNL8, CAB39L, CACNG3, CASP8, CBFB, CCDC6, CCDC82, CCKAR, CCND1, CD209, CDC27, CDH1, CDK12, CDK17, CDKN1B, CDKN2A, CHD4, CHD8, CHEK2, CHRND, CIC, CLIC6, CPS1, CR1, CREBBP, CSDE1, CTCF, CTNNB1, CYP11B1, CYP4F3, DIAPH3, DLC1, DMKN, DNAH12, DNER, DNMT1, DYM, ECM1, EGFR, ELF3, EP300, EPHA2, ERBB2, ERBB3, ERCC2, ERCC6L2, FAT1, FBXW7, FGFR2, FGFR3, FLT3, FN1, FOXA1, FRMPD2, FUBP1, GABBR1, GATA3, GFAP, GIGYF2, GNPTAB, GPRIN2, GUSB, H3C2, HHIPL1, HLA-A, HLA-B, HLA-C, HNF1A, HNRNPM, HRNR, IDH1, IDH2, IDUA, INPP4B, IRF2, ITGAL, JAKMIP2, KBTBD13, KDR, KIF20B, KIT, KLHL1, KMT2C, KRAS, L1TD1, LARP4B, LMTK1, LRRC74A, MAP3K1, MARK3, MED1, MED15, MED23, MEDAG, MEN1, MET, MKI67, MRTFA, MSH4, MSH6, MTOR, MUC5B, MYH10, MYH9, NAPSA, NFIL3, NOTCH1, NRAS, NSD1, NUP93, OBSCN, OR2L8, OTOF, PANK2, PARG, PBRM1, PCDHA3, PCDHGA7, PCDHGB1, PCK1, PCNX2, PDGFRA, PDILT, PER3, PGM5, PHF14, PIK3CA, PIK3R1, PLAU, PLCG1, PLEC, POLE, PPIG, PPP2R1A, PSAT1, PSIP1, PSMC4, PTCH1, PTEN, PTPRF, RAB3GAP1, RASA1, RASGRF2, RASIP1, RB1, RET, ROBO3, RPTN, RUNX1, RXRA, SALL1, SBNO1, SEMA3C, SEMA5B, SETD2, SEZ6L2, SF3B1, SGK1, SHOX2, SKI, SLC1A3, SLC26A3, SLC39A5, SLC4A3, SMAD2, SMAD4, SMARCA4, SMC3, ST6GALNAC5, STK11, SV2A, SYNGAP1, TBX3, TCF7L2, TCP11L2, TEKTL1, TGFBR2, TIGD4, TMPRSS6, TP53, TPO, TPP2, TSC1, TSC2, TTC39C, USP28, VARS1, VHL, ZBTB20, ZFHX3, ZNF334, ZNF471, ZNF485, ZNF628, ZNF709, ZNF721, ZNF814

Column: pcbi.1005347.s006.xlsx-T7B_oncodriveclust_pathway_gexp-gene
Genes (63): ALPK2, AMDHD1, APC, ARID1A, ASB10, ASB5, BAP1, BRAF, CBFB, CCND1, CDC27, CDH1, CDKN2A, CIC, CLIC6, CTCF, CTNNB1, DMKN, DNER, EGFR, EP300, ERBB2, ERBB3, FBXW7, FGFR2, FGFR3, FOXA1, GATA3, GPRIN2, IDH1, IDUA, KBTBD13, KDR, KIF20B, KRAS, L1TD1, LARP4B, LMTK1, MAP1S, MRTFA, MUC5B, NOTCH1, NSD1, PBRM1, PGM5, PIK3CA, PIK3R1, PLEC, POLE, PPP2R1A, PTEN, RASIP1, RUNX1, RXRA, SF3B1, SKI, TP53, TPP2, VHL, ZBTB20, ZFHX3, ZNF628, ZNF709

Column: pcbi.1005347.s006.xlsx-T7C_pfam_pathway_gexp-gene
Genes (156): ABTB3, ACVR1B, ADGRE1, ADGRG7, AHCYL1, AJUBA, AKT2, ALB, AMDHD1, APC, APP, ARID1A, ASB10, ASXL2, ATM, AVL9, BAP1, BMP2K, BRAF, BTNL8, CAB39L, CACNG3, CASP8, CBFB, CCDC6, CCDC82, CCKAR, CDH1, CDK12, CDK17, CHD4, CHD8, CHEK2, CHRND, CIC, CPS1, CREBBP, CTCF, CTNNB1, CYP11B1, CYP4F3, DIAPH3, DLC1, DNAH12, DYM, ECM1, EGFR, ELF3, EP300, EPHA2, ERBB2, ERBB3, ERCC2, ERCC6L2, FAT1, FBXW7, FGFR2, FLT3, FOXA1, GATA3, GPRIN2, GUSB, H3C2, HHIPL1, HLA-A, HLA-B, HLA-C, IDH1, IDH2, IDUA, IRF2, ITGAL, KBTBD13, KDR, KIF20B, KIT, KLHL1, KMT2C, KRAS, L1TD1, LARP4B, MAP3K1, MED1, MED15, MED23, MEN1, MET, MKI67, MRTFA, MSH4, MSH6, MTOR, MUC5B, MYH10, MYH9, NAPSA, NFIL3, NOTCH1, NRAS, OR2L8, PANK2, PARG, PBRM1, PCDHA3, PCDHGA7, PCK1, PCNX2, PDGFRA, PDILT, PER3, PGM5, PIK3CA, PIK3R1, PLAU, POLE, PPIG, PPP2R1A, PSAT1, PTCH1, PTEN, PTPRF, RASGRF2, RB1, RET, ROBO3, RUNX1, RXRA, SBNO1, SEMA3C, SEMA5B, SEZ6L2, SHOX2, SLC1A3, SLC26A3, SLC39A5, SLC4A3, SMAD4, SMARCA4, SMC3, ST6GALNAC5, STK11, SV2A, SYNGAP1, TBX3, TEKTL1, TGFBR2, TMPRSS6, TP53, TPO, TSC1, TSC2, TTC39C, USP28, VARS1, VAV3, VHL

Column: pcbi.1005347.s006.xlsx-T7D_muts_no_clusts_path_gexp-gene
Genes (119): ABTB3, ADGRE1, ADGRG7, ADNP, AHNAK2, AJUBA, ALPK2, APC, ARID1A, ASXL2, ATM, BAP1, BRAF, BTNL8, CACNG3, CBFB, CCND1, CDC27, CDH1, CDK17, CDKN2A, CHD4, CHD8, CIC, CPS1, CR1, CREBBP, CSDE1, CTCF, CTNNB1, CYP4F3, DIAPH3, DLC1, DNAH12, DNMT1, EGFR, EP300, ERBB2, ERBB3, ERCC6L2, FAT1, FBXW7, FGFR2, FGFR3, FLT3, FN1, FRMPD2, GATA3, GIGYF2, GNPTAB, GPRIN2, HLA-A, HRNR, INPP4B, ITGAL, JAKMIP2, KDR, KIF20B, KLHL1, KMT2C, L1TD1, LARP4B, MAP3K1, MED23, MKI67, MRTFA, MSH6, MTOR, MUC5B, MYH10, MYH9, NOTCH1, NSD1, NUP93, OR2L8, OTOF, PBRM1, PCDHA3, PCDHGB1, PCNX2, PHF14, PIK3CA, PIK3R1, PLCG1, POLE, PPIG, PPP2R1A, PTCH1, PTEN, PTPRF, RAB3GAP1, RASA1, RASGRF2, RB1, ROBO3, RPTN, RUNX1, RXRA, SALL1, SBNO1, SETD2, SEZ6L2, SF3B1, SGK1, SLC26A3, SLC4A3, SMAD4, SMC3, TBX3, TIGD4, TP53, TPO, TPP2, TSC2, VHL, ZFHX3, ZNF334, ZNF471, ZNF721

Column: pcbi.1005347.s006.xlsx-T10_tcga_mutation_data-gene
Genes (560): AARS2, ABTB1, ABTB3, ACTL6B, ACVR1B, ADAD2, ADGRE1, ADGRG7, ADNP, AHCY, AHCYL1, AHNAK2, AJUBA, AKT2, ALB, ALG8, ALPK2, AMDHD1, ANGPT4, ANKRD12, APC, APOB, APOE, APP, AQP12A, ARAP3, ARFGAP3, ARHGAP18, ARHGAP35, ARID1A, ARID5B, ASB10, ASB5, ASPDH, ASXL1, ASXL2, ATAD5, ATM, ATXN1, AVL9, AXIN1, B4GALT2, BAP1, BEGAIN, BHLHE22, BMP2K, BRAF, BRDT, BTNL8, C10orf95, C12orf43, CAB39L, CABYR, CACNG3, CASP8, CASZ1, CATSPERT, CBFB, CCDC102A, CCDC150, CCDC183, CCDC28B, CCDC6, CCDC8, CCDC82, CCKAR, CCND1, CD209, CD320, CDC27, CDC42EP1, CDH1, CDHR5, CDK12, CDK17, CDKN1A, CDKN1B, CDKN2A, CEBPA, CEP192, CEP57, CHD4, CHD8, CHEK2, CHGA, CHRND, CIC, CIRSR, CLCC1, CLDN15, CLDN23, CLIC6, CLMB, CNTNAP1, COTL1, CPS1, CR1, CRACD, CRAT, CREBBP, CREBZF, CRTC1, CSDE1, CSNK1G3, CTBP2, CTCF, CTNNB1, CTNND1, CUX1, CYP11B1, CYP4F3, DDX5, DHX57, DIAPH3, DLC1, DLEU7, DLG1, DMKN, DNAH12, DNER, DNMT1, DNMT3A, DRC5, DSPP, DYM, DYNC2I2, ECM1, EDC4, EEF1A1, EGFR, EIF2S2, EIF3C, EIF4A2, ELF3, ELOA, EME2, EP300, EPAS1, EPHA2, EPS8L3, ERBB2, ERBB3, ERCC2, ERCC3, ERCC6L2, ERF, EZH2, FADS2, FANK1, FAT1, FAT2, FBXW7, FCN1, FEZ2, FGF10, FGFR2, FGFR3, FLT3, FN1, FOXA1, FOXP2, FOXQ1, FPGS, FRMPD2, FUBP1, FXYD5, GABBR1, GAS2L2, GATA3, GEN1, GFAP, GIGYF2, GIT1, GLTPD2, GNPTAB, GPR25, GPRIN2, GPS2, GRB7, GTF2F1, GUSB, H2BC12, H3C2, HACD1, HHIPL1, HIBCH, HLA-A, HLA-B, HLA-C, HMX2, HNF1A, HNRNPK, HNRNPM, HRAS, HRNR, HSD17B1, HTRA2, IBTK, ICOSLG, IDH1, IDH2, IDUA, IER5, IFFO1, IFNGR2, IFT46, IL6ST, INAVA, ING1, INPP4B, INTS7, IRF2, IRS1, IRX3, IRX4, ITGAL, JAKMIP2, JMJD4, KBTBD13, KCNK17, KCNN3, KDR, KEAP1, KIF19, KIF20B, KIT, KLF5, KLHL1, KLHL27, KLHL5, KLHL8, KMT2A, KMT2C, KNDC1, KRAS, KRTAP4-5, KRTAP5-5, L1TD1, LACTB, LARP4B, LIN9, LMTK1, LRIG1, LRP11, LRRC55, LRRC74A, LZTR1, MAL2, MAP1S, MAP2K4, MAP3K1, MAP3K7, MAP7, MAPK1, MARK3, MAX, MBD3, MCTP1, MECOM, MED1, MED15, MED23, MED9, MEDAG, MEN1, MEPCE, MESD, MET, MFAP5, MGA, MIEF2, MINDY2, MKI67, MLLT10, MMP13, MMP14, MR1, MRTFA, MSH4, MSH6, MTOR, MUC17, MUC5B, MUC6, MVK, MYB, MYDGF, MYH10, MYH9, NAGPA, NAPSA, NAT1, NBPF9, NCOR1, NEFH, NF1, NF2, NFAT5, NFE2L2, NFIL3, NKX3-1, NMU, NOM1, NOTCH1, NOTCH2, NOXA1, NPM1, NPNT, NPTX1, NR4A3, NRAS, NSD1, NSD3, NUP93, OBSCN, OMA1, OPRD1, OR10A7, OR2L8, OTOF, OTUD4, OTX1, OXCT2, PABPC1, PANK2, PARG, PAX2, PBRM1, PCBP1, PCDHA2, PCDHA3, PCDHGA7, PCDHGA9, PCDHGB1, PCDHGB5, PCK1, PCNX2, PDCD6, PDGFRA, PDILT, PDZD7, PEDS1, PER3, PGGHG, PGM5, PHF14, PIK3CA, PIK3R1, PLAU, PLAUR, PLCG1, PLEC, PLIN5, POLE, POLR1F, POM121, POP5, PPARGC1B, PPIG, PPM1D, PPM1N, PPP2R1A, PRAG1, PRKAR1A, PRKCD, PRMT2IP, PROSER3, PRSS27, PSAT1, PSIP1, PSMC4, PSMD3, PTCH1, PTEN, PTHLH, PTPRF, RAB35, RAB3GAP1, RAB42, RAC1, RAD21, RAD51C, RAE1, RASA1, RASGRF2, RASIP1, RB1, RBBP6, RBM26, RBM43, REN, RET, RGS9BP, RHBDD3, RHBG, RHOA, RHOB, RINL, RIPOR2, RNF135, RNF149, RNF31, RNF39, ROBO3, RPL5, RPTN, RRAS2, RREB1, RSBN1L, RUNX1, RXRA, SALL1, SARM1, SBNO1, SCRT1, SDC1, SEH1L, SEMA3C, SEMA4B, SEMA5B, SEMG1, SETD2, SEZ6L2, SF3B1, SGK1, SHOX2, SIN3A, SKI, SLC1A3, SLC26A3, SLC26A8, SLC28A1, SLC35B2, SLC39A5, SLC4A3, SLITRK5, SMAD2, SMAD4, SMARCA4, SMARCB1, SMC3, SMG7, SNED1, SORBS2, SOS1, SOX17, SPAG9, SPEN, SPIRE2, SPOP, SRP14, ST6GALNAC5, STK11, STX2, SUZ12, SV2A, SYNGAP1, SYT15, SYT8, TAF5, TAOK2, TAP1, TARBP2, TBL1XR1, TBX3, TCF12, TCF7L2, TCP11, TCP11L2, TDG, TEKTL1, TET2, TEX2, TGFBR2, TGS1, THBS1, THBS4, THEM4, THEM5, TIAL1, TIGD4, TMC4, TMCO1, TMEM175, TMEM184A, TMEM216, TMPRSS6, TNFSF9, TNIP2, TNRC18, TNRC6B, TOR3A, TOX4, TP53, TP53BP1, TPO, TPP2, TRERF1, TRIM59, TRIM9, TRIOBP, TSC1, TSC2, TSC22D2, TTC39C, TTPAL, TXNIP, U2AF1, UGP2, UNC5A, UNC5D, UQCRFS1, USP28, USP36, USP42, VARS1, VAV3, VEPH1, VHL, VPS11, VPS36, WASF3, WBP4, WHR1, WT1, XPA, ZAR1, ZBED8L, ZBTB20, ZBTB7B, ZBTB7C, ZDHHC4, ZFHX3, ZFP3, ZFP36L1, ZFPM1, ZHX2, ZMIZ1, ZMYM2, ZMYM5, ZNF263, ZNF334, ZNF337, ZNF362, ZNF385B, ZNF471, ZNF485, ZNF517, ZNF598, ZNF606, ZNF628, ZNF644, ZNF687, ZNF709, ZNF721, ZNF750, ZNF774, ZNF814, ZNG1A, ZRANB3

Column: pcbi.1005347.s006.xlsx-T12_cell_line_clust_enrichment-Gene_Name
Genes (17): APC, BRAF, CDKN2A, CTNNB1, EGFR, FBXW7, KRAS, NF1, NF2, NOTCH1, NRAS, PIK3CA, PTEN, RB1, SMAD4, STK11, TP53

Column: pcbi.1005347.s006.xlsx-T13_IC50_Pvalues-Unnamed_2
Genes (12): APC, ASXL1, BRAF, CDKN2A, CREBBP, CTNNB1, KRAS, NFE2L2, NRAS, PIK3CA, RB1, TP53
